Paper: PMC13677406
Gene lists read by software from the paper's tables and supplementary files (Rummagene). Names were converted to human gene symbols, whatever the organism studied; row order is not kept.

Column: mmc3.xlsx-Table_S1-Table_S1_Primer_and_siRNA_sequences_used_in_this_study
Genes (13): ADORA2A, BCL11B, CHRM4, CPNE1, GAPDH, IL17A, IL2, IL6, ITPKA, MT-CO2, NR5A1, PMCH, TFDP2
